Gene lists read by software from the paper's tables and supplementary files (Rummagene). Names were converted to human gene symbols, whatever the organism studied; row order is not kept.

Genes (12): AIRE, ASCL1, GUSB, HPRT1, IFIT1, IFNG, IL23A, MYC, PTBP1, PTBP2, RUNX3, YWHAZ
Column: ncomms15190-s3.xls-EBV_PBMC_cDNA-smMIPs-ens_gene; ncomms15190-s3.xls-EBV_PBMC_cDNA-smMIPs-hgnc_gene; ncomms15190-s3.xls-EBV_PBMC_cDNA-smMIPs-target_name
Caption: Supplementary Data 2Excel file with cDNA-smMIPs for EBVs and PBMCs

Paper: PMC5424154
